Source: Rummagene, which extracts columns of genes from supplementary tables. Genes are given as human symbols even where the study used another organism, and not in the table's order.

Genes (7): BIN1, NECTIN2, GEMIN7, MS4A2, SPI1, MS4A4A, MS4A6A
Column: fgene-09-00703.nxml--GENE
Caption: As shown in Table **2**  Detailed information of selected SNPMS4A2BIN1PVRL2MS4A6AGEMIN7MS4A4ASPI1

Paper: PMC6355707
